Paper: PMC11378909
Source: Rummagene, which extracts columns of genes from supplementary tables. Genes are given as human symbols even where the study used another organism, and not in the table's order.

Column: sciadv.adq0350_sm.pdf-1-QPCR_primers
Genes (12): ACTB, CCND1, DDAH1, EP300, PCDH9, SCAF1, SMARCA4, STK36, TAB2, TLE4, UBE4A, ZZZ3
